Paper: PMC6006513
Source: Rummagene, which extracts columns of genes from supplementary tables. Genes are given as human symbols even where the study used another organism, and not in the table's order.

Column: v1.xml-Table_1-Protein
Genes (28): EXO1, ZRANB3, ATR, PAXIP1, PALB2, RAD52, SMARCAL1, ABRAXAS2, BRCA2, CHD4, PARPBP, DNA2, BOD1L1, WRNIP1, RECQL5, EZH2, BRCA1, BLM, MRE11, PARP1, ATRX, RADX, MUS81, REV1, HLTF, WRN, FBH1, RAD51
